Source: Rummagene, which extracts columns of genes from supplementary tables. Genes are given as human symbols even where the study used another organism, and not in the table's order.

Genes (5): BCL2L11, GAPDH, HDHD3, NAGS, RMND1
Column: mmc1.docx-1-Genes

Paper: PMC11066337
